Gene lists read by software from the paper's tables and supplementary files (Rummagene). Names were converted to human gene symbols, whatever the organism studied; row order is not kept.

Genes (23): BCL3, BCLAF1, E2F4, E2F6, ELF1, ELK4, ETS1, FOS, GATA1, GTF2B, GTF2F1, HEY1, IRF1, MXI1, MYC, NRF1, SIN3A, SP2, TAF1, TAF7, TBP, THAP1, YY1
Column: grsb-10-2016-105.nxml--TRANSCRIPTION_FACTOR
Caption: top 20% of TFs ranked by Padj (Padj ≤ 5 × 10−7). This list (**Table 1**)  Top 20% of TFs or cofactors according to Padj for TFBS overlap with monocyte eQTLsHEY1BCLAF1SIN3ATAF1GABP/GABPATBPGTF2F1GATA1ELK4MXI1BCL3IRF1NFKB/NFKB1ELF1SP2NRF1GTF2BMYCYY1P300/EP300FOSTHAP1ETS1E2F4TAF7TR4/NR2C2E2F6

Paper: PMC5156548
